Paper: PMC13604512
Gene lists read by software from the paper's tables and supplementary files (Rummagene). Names were converted to human gene symbols, whatever the organism studied; row order is not kept.

Column: v1.xml-Table_1-Gene
Genes (5): GAPDH, IL6, MAP3K7, MAPK14, MAPK8
